Source: Rummagene, which extracts columns of genes from supplementary tables. Genes are given as human symbols even where the study used another organism, and not in the table's order.

Genes (34): PABPC4, GRWD1, AKAP1, RBM15, PCBP2, SUB1, FXR2, BCLAF1, PUM1, PRPF8, IGF2BP2, AQR, LIN28B, SF3B4, EFTUD2, IGF2BP1, G3BP1, PUM2, FAM120A, DDX3X, BUD13, RPS3, PABPN1, FMR1, ZNF622, METAP2, UPF1, PPIG, DDX24, YBX3, UCHL5, LARP4, SND1, ZNF800
Column: ADVS-12-e06314-s001.docx-0-Proteins

Genes (11): LARP4, DDX24, YBX3, AKAP1, SUB1, RBM15, SF3B4, AQR, LIN28B, PUM1, PUM2
Column: ADVS-12-e06314-s001.docx-15-RRM

Genes (10): GRWD1, AQR, UPF1, BUD13, PRPF8, DDX3X, RPS3, EFTUD2, SF3B4, SND1
Column: ADVS-12-e06314-s001.docx-17-Proteins; ADVS-12-e06314-s001.docx-18-Proteins; ADVS-12-e06314-s001.docx-19-Proteins; ADVS-12-e06314-s001.docx-20-Proteins; ADVS-12-e06314-s001.docx-21-Proteins; and 1 more

Genes (17): AQR, SND1, SF3B4, FMR1, IGF2BP2, BUD13, RBM15, FAM120A, YBX3, GRWD1, EFTUD2, METAP2, RPS3, UPF1, LIN28B, PUM2, ZNF622
Column: ADVS-12-e06314-s001.docx-32-Proteins

Paper: PMC12520504
